Paper: PMC12663098
Gene lists read by software from the paper's tables and supplementary files (Rummagene). Names were converted to human gene symbols, whatever the organism studied; row order is not kept.

Column: 41698_2025_1151_MOESM1_ESM.pdf-1-Symbol
Genes (27): ARID1A, ARID1B, ASXL2, ATRX, BRAF, CDK4, CDKN2A, CDKN2B, CEBPA, CRLF2, EBF1, FGFR1, GLI1, GNA13, JAK2, KMT2D, KRAS, MDM2, NCOR2, NF1, NOTCH1, NSD2, PIK3CA, PIK3R1, SETD2, SH2B3, SUZ12

Column: 41698_2025_1151_MOESM1_ESM.pdf-2-Symbol
Genes (45): ADAMTS12, APC, ARID1B, ATR, CDH10, CDK4, CDKN2C, CLSTN2, CTNND2, DDR2, ERBB4, ESR1, FANCD2, FAT1, FAT4, GLI1, H3-3A, HMGA2, JAK1, KRAS, LATS1, LTBP1, MAP3K5, MDM2, MLH1, MSH3, NBAS, NOTCH1, NOTCH2, OBSCN, OR2G6, PARD3B, PBRM1, PIK3CA, PIK3R1, PMS1, PRDM1, REG1A, RICTOR, RUNX1, SETD2, SLC1A4, TAP1, TET2, TP53

Column: 41698_2025_1151_MOESM1_ESM.pdf-3-Symbol
Genes (50): ABCB1, ABCC12, ABL1, ACSM2B, ARID1B, ATM, BRCA2, CBFB, CHMP4A, CREBBP, CSMD1, CSMD3, CTCF, DICER1, ERCC4, ESCO2, ETV6, FAM24B, FANCI, FLT3, GATA3, GPS2, HECTD4, IDH2, IGF1R, KCND2, KMT2A, KMT2C, LETMD1, MAP2K1, MDM2, MGA, MYC, NCOR1, NF1, NTF3, OR4C12, PALB2, PDE1C, POLE, PTEN, PTPRB, RAD51, RAD51D, RASEF, RPA1, SIPA1L1, SUFU, TSC1, ZFHX3

Column: 41698_2025_1151_MOESM1_ESM.pdf-4-Symbol
Genes (42): ABL1, APC, ARID1A, ARID1B, ASXL1, ASXL2, AXIN2, BCL2, BRAF, BRIP1, CDKN2B, CEBPA, CHEK2, CUL4B, DNMT3A, EP300, IGF1R, KCNJ6, KDM6A, KMT2B, KMT2D, MAP3K14, MAP7D2, NCOA5, NF1, NOTCH1, NSD2, PHF6, PIK3R1, PIK3R2, PPM1D, PSMC5, PTPRT, RELA, RNF43, RUNX1, SMARCA4, SMARCB1, TP53, USP9X, ZMYM3, ZNF429
